Paper: PMC9906952
Gene lists read by software from the paper's tables and supplementary files (Rummagene). Names were converted to human gene symbols, whatever the organism studied; row order is not kept.

Column: 12888_2023_Article_4565.nxml--Gene_Name
Caption: was involved in the regulation of excitatory postsynaptic potential and cholinergic synapse; dopamine receptor D**4**  Summary of candidate genes of ASDCHRNA7DRD4HRASOPHN1PTENSHANK3SLC6A3TSC2
Genes (8): CHRNA7, DRD4, HRAS, OPHN1, PTEN, SHANK3, SLC6A3, TSC2
